Paper: PMC10237671
Source: Rummagene, which extracts columns of genes from supplementary tables. Genes are given as human symbols even where the study used another organism, and not in the table's order.

Column: pgen.1010693.s045.xlsx-S4-Unnamed_2
Caption: for figures of the raw phenotype plotted against imputed expression of both genes, and **S4 Table**  All pairs with significant interactions at either discovery, replication, and/or the final meta-analysis stage.(XLSX)  Click here for additional data file
Genes (9): AMY2B, CENPN, MAP7, MTMR10, PARVG, PKDCC, PLEKHF2, PRKCG, SEZ6L2

Column: pgen.1010693.s045.xlsx-S4-Unnamed_3
Genes (13): ACYP1, BLZF1, CAPS, CDH26, DHRS7, LRRN4, MTA3, NXNL2, PRKCG, SEPHS1, SYT12, TFCP2L1, WNT6
